Paper: PMC2583938
Gene lists read by software from the paper's tables and supplementary files (Rummagene). Names were converted to human gene symbols, whatever the organism studied; row order is not kept.

Column: v1.xml-Table_2-Gene_Locus_Map_Region
Genes (5): ELMO2, CDH22, SLC13A3, HNF4A, SLC12A5
